Paper: PMC10580542
Source: Rummagene, which extracts columns of genes from supplementary tables. Genes are given as human symbols even where the study used another organism, and not in the table's order.

Column: 13048_2023_1266_MOESM7_ESM.docx-0-Gene_Name
Caption: levels of hub genes were detected. The primer sequences are listed in Supplementary Table **1**  Additional file 7: Supplementary Table 1. Primers for RT-PCR in this study
Genes (11): ACTB, AURKB, BUB1, CCNB2, CDC20, CENPA, FOXM1, NUSAP1, PBK, TOP2A, UBE2C

Column: 13048_2023_1266_MOESM9_ESM.docx-0-gene_id
Caption: the interacting genes. After importing the PPI network we constructed, one cluster composed of **3**  Additional file 9: Supplementary Table 3. Information of identified ten hub genes
Genes (10): AURKB, BUB1, CCNB2, CDC20, CENPA, FOXM1, NUSAP1, PBK, TOP2A, UBE2C
